Source: Rummagene, which extracts columns of genes from supplementary tables. Genes are given as human symbols even where the study used another organism, and not in the table's order.

Genes (6): GLA GALC SMPD1 GAA IDUA GBA1
Column: main.nxml--Enzyme
Caption: **Table 5**  Ion chromatogram peak areas for the enzymatic products and internal standardsaGBAGAAGLAIDUASMPD1GALC

Paper: PMC4961295
